Paper: PMC11646353
Source: Rummagene, which extracts columns of genes from supplementary tables. Genes are given as human symbols even where the study used another organism, and not in the table's order.

Column: RMB2-23-e12616.nxml-TABLE_1-Gene
Genes (10): CACNB2, SPATA31E1, CFAP47, TEKT3, TMEM37, SLC8B1, SLC9C1, TNC, ORAI1, PDE4A
